Paper: PMC9557253
Source: Rummagene, which extracts columns of genes from supplementary tables. Genes are given as human symbols even where the study used another organism, and not in the table's order.

Column: 3713929.f2.docx-0-Gene
Caption: Supplementary Table 1. Primer sequences of the nine genes for reverse transcription- quantitative polymerase chain reaction  Click here for additional data file
Genes (6): FCRL1 GAPDH LRATD1 PLA2G3 SPRR3 PDCL2

Column: 3713929.f4.docx-0-id
Caption: Supplementary Table 3. Forty-eight prognostic-related ferroptosis and pyroptosis were obtained by univariate Cox regression analysis in TCGA-HNSC dataset  Click here for additional data file
Genes (48): CXCL2 SRXN1 MAPK9 NQO1 SLC2A3 ATG5 NLRP2 CISD2 NLRP1 MAP1LC3A HSPA5 ATP5MC3 CAV1 GZMB HSF1 TRIB3 NOX3 TXNRD1 FTH1 GSDME GABARAPL1 SOCS1 ASNS BNIP3 SLC2A6 CDKN2A IL1A PRDX6 GABARAPL2 ALB G6PD SELENOS FLT3 EGFR GPX2 AURKA YWHAE MAP3K5 CYCS VDAC2 DDIT4 CD44 SLC7A11 IL6 ACSL3 OTUB1 ALOX12B SLC3A2

Column: 3713929.f3.docx-0-gene
Caption: Supplementary Table 2. Ninety-one DE ferroptosis and pyroptosis-related genes between normal and HNSCC samples were obtained through differential expression analysis in TCGA-HNSC dataset  Click here for additional data file
Genes (90): TFR2 CA9 CDKN2A DRD5 HSF1 AURKA NLRP6 TXNRD1 PLCG1 ELANE PTGS2 CISD2 TRIB3 FTL NLRP1 BAK1 MT3 SOCS1 DDIT3 NCF2 GZMA GSDME SLC2A1 PYCARD NLRP7 LPIN1 TP63 ASNS RGS4 PLIN4 HIF1A CYBB CDO1 SCD STMN1 G6PD IFNG GSDMB GCLC LURAP1L HELLS ABCC1 CASP5 PIK3CA NOX5 RRM2 TGFBR1 GSDMD ZFP36 SLC1A4 EGFR AIM2 PSAT1 IL1B CAV1 IL33 SLC7A5 MIOX ZFP69B SLC7A11 GPT2 BMAL1 TF PANX1 PML DDIT4 ANGPTL7 TNFAIP3 NGB PRKAA2 ALOX12 CASP8 TNF NOX4 ALOX15 IL1A TFRC ULK1 VEGFA SLC2A6 DRD4 BAX CD44 CBS SLC1A5 SLC3A2 GZMB BID FANCD2 SRXN1

Column: 3713929.f6.DOCX-0-id
Caption: Supplementary Table 5. One hundred and sixty-five prognostic DEGs were obtained by univariate Cox regression analysis in TCGA-HNSC dataset  Click here for additional data file
Genes (103): CCBE1 REN KRT24 PDZK1 MIXL1 DOC2B IL13RA2 CAV1 INPP4B CD19 SYNGR1 UGT1A7 CSF3 SUSD4 GPR39 CD27 FOLR3 FSTL3 GABRP MCHR1 SPRR2D MAEL MGAT3 LAMC2 NT5E APCDD1L VEGFC CYP27A1 ZDHHC11B SUN3 UBASH3A NRG1 CLDN6 ALDOB PDCL2 CCKAR CAV2 FCRL1 NAV3 PDGFC FST CHL1 ACADL SAMD12 MYH14 OLFM1 GZMM LRRN4 RLN2 NMU PCSK2 ST8SIA6 CYP4X1 DDC GJB1 TACR1 SLC16A2 AREG CARD10 UBD ELAPOR1 PPM1L INSM1 GATM SCML4 GPR18 VPREB3 AKNAD1 OR2I1 KRT77 PRELP PXN TMEM200C PRKAR2B NUP210 CSMD1 KCNH6 PRSS23 ITGA6 ENPP6 CAMK2N1 ILDR1 LY9 TMEM150C SPRR3 DSG4 NPW TMPRSS11B STAP1 CD52 PLA2G3 HAMP IKZF3 PIP5K1B ZNF831 GSDME LRATD1 MYO7B LAMB3 FEZ1 SH2D5 ADGRG7 NKAIN2
